Paper: PMC9061835
Gene lists read by software from the paper's tables and supplementary files (Rummagene). Names were converted to human gene symbols, whatever the organism studied; row order is not kept.

Column: 41523_2022_425_MOESM1_ESM.xlsx-S3_Differential_GEX-Table-S3_Differential_expression_analysis_results_for_SOX10-high_versus_SOX10-low_TNBCs_from_the_TGCA_and_METABRIC_expression_datasets
Genes (717): FBXO32, MEGF9, MYORG, EPHB3, FRMD3, SMOX, TPM2, SYNM, CDC42EP1, AKR1B10, GSR, DNAL4, AMD1, SYNJ2BP, AR, RAP2C, TRIM62, UGT8, GFRA3, ANKRD6, CUTA, SLC25A46, C4A, FBXL22, TMEM63C, LYSMD4, SMOC1, ALCAM, ITPKB, TEKT3, FOXL1, CYB5A, PROSER2, ABT1, TMEM86A, SHC4, CASP8, KANK4, CAPN12, MAB21L4, FAM199X, SEMA3C, ZNF521, MBOAT1, IGF1R, PPM1F, DIRAS1, CCDC92, SLC15A1, KCNQ4, C6orf89, COBL, RASD2, SLC35F3, VEPH1, EEIG2, DLX5, DLG5, ARTN, PHF5A, ARF3, RCAN1, ADORA1, ST8SIA1, SLC35C1, SLC44A2, IQGAP2, PLA2G4E, RGMA, S100A1, SEMA6C, CASP7, HES2, ADSL, SLC51A, FRMD8, DHCR24, DAPK2, RNF8, SLC29A1, CRYBG3, TM4SF1, LIMA1, TTC8, ATP8B1, NDRG2, AFF1, SAPCD1, STARD4, ANKRD52, ADAM32, YPEL1, TAFA3, ARSL, ADGRV1, FAM216A, POU5F1, RGN, HAPLN4, EFR3B, HSPA4, RGMB, ST3GAL6, DOK5, FAM78B, WDR55, SFRP1, HNMT, SUSD5, COL9A3, SLC9A7, MACIR, GALNT6, SLF1, PRELP, NRIP1, SCRG1, ENTREP1, PRR18, RASAL1, SYT17, SCUBE3, CISH, PRPSAP1, NPY1R, HAPLN3, CHST4, KRT81, KITLG, PPM1J, PTGR1, C1orf94, IL17RB, ACTR3B, SAR1B, MICALL1, MIA, MAN2A1, FOXC1, LURAP1L, CHST6, MYBL1, MYL9, ATG16L1, PTS, BTBD3, GCAT, PLEKHB1, SNRPC, C2CD4A, SFT2D2, TUB, CHST5, SMTN, GABRP, OSR1, ASPNAT, FGFR2, PCSK1N, HIP1R, KANK1, CCNYL1, SOX10, TRDMT1, SOSTDC1, TRIM2, LOXL4, TAF11, RALB, POLR2F, COL2A1, FPGS, SEMA3F, C10orf90, TBC1D22B, CYP4B1, SERPINE2, PFDN4, KALRN, SLC41A3, NALCN, WDSUB1, TSPAN15, SYTL5, YPEL3, MCCC2, TRPV4, SLC25A27, P2RY1, GPRC5B, TEC, PDE9A, TRIM34, HDAC5, TAB1, HRK, FOXA1, AQP5, MTCH1, CAPS, CDK2AP1, EFCAB11, RAD51B, LRFN4, LRRC8D, MAP7D3, KNDC1, GAS2L2, LEPR, ACSL5, POF1B, CMTM7, FASN, KRT23, GRB14, RNF222, RARB, OTX1, FBXO17, KRTAP5-10, DBNDD1, POC5, H2AC12, IL15, ABTB2, NPAS3, SCARB1, TMEM231, PRSS3, ELOVL5, THRB, MKNK2, C18orf21, RPP21, MPL, SMO, LEFTY2, RAB27B, MEF2A, ZDHHC8, MRAS, KCNMB1, HLF, JAG2, RP2, EPB41L4A, BLVRA, FBP1, GHITM, MAMLD1, PHETA2, ITGA6, TSPAN1, CTSE, CRACDL, NOL4L, FRS3, PODXL2, C11orf68, FXYD6, GPD1L, IDH1, OPRK1, CCHCR1, TMEM158, NRTN, DPYSL2, ANOS1, TMEM139, YWHAH, FAM171A1, NPY5R, CALB2, SHOC1, EPGN, DRG1, LRRFIP1, CYP27A1, SLC43A3, SLFNL1, KIAA0825, BCL11A, CASP14, CHST3, GNG12, ABCA13, TMEM144, SMARCB1, PCSK9, MAPRE2, NHLRC1, MXRA7, FAHD2A, MFSD2A, FAM8A1, PC, MYLK, SCML2, KLHDC3, ARHGEF2, LIMK2, ESYT3, HSDL2, ERRFI1, BMAL2, KRT83, CASP10, PICK1, SULT2B1, CHRM1, FAAH2, CDKAL1, ROPN1B, AMPH, TRIM63, ESS2, USP40, CROT, SLC37A4, CUBN, LCTL, MYO1H, KRT15, PCIF1, GPR39, CTSV, SLC7A8, ACTA1, RCN2, C2CD4D, P2RY2, ITGB8, MLPH, AQP2, SPECC1, PM20D2, MYOZ1, CYP4F11, VWA5B2, COL11A2, HARS2, SOX4, KLHL38, MED30, CCDC167, PMP22, FNDC4, H1-6, ADGRF4, CRIPT, COL9A2, GASK1A, MDFI, PPP1R1B, MFN2, POLR1H, ID4, NFIX, MAGEF1, EHMT1, TARBP1, CLUL1, FAM81A, ST13, ATG12, KCNK2, ACP3, PELO, SP6, SNX22, RAD50, TTYH1, SLC7A2, NIPAL3, ERO1A, ERGIC1, PALM2AKAP2, FTMT, NCEH1, MSH3, ANKS6, GREB1L, UNC45A, VAV3, ITGA10, SIX3, COLEC11, CADPS2, AQP6, COL28A1, HECW2, C6orf141, PES1, RGS9, ITPR1, EEF2K, CD274, CALM2, RNF148, CA12, PLD6, EIF3E, JMJD4, DGAT2, LIMS2, ZFYVE16, GATA3, MUC16, GABRQ, WWP2, MAST4, DBNDD2, LY6G5B, AGR2, MOGAT2, SACK1A, GSKIP, HABP4, B3GNT7, CYB5R2, C22orf23, RABL3, NRBP2, PADI2, PLEKHA8, TMEM192, DDO, GDPD2, VTCN1, LBP, PRR15, PDXP, CREB3L2, PLA2G4F, C9orf152, RXRB, TTLL2, DNER, TBC1D9, IL13RA1, UTP15, DLX6, NT5C3B, CDK19, CXCL17, ACR, SNCAIP, CYP1B1, PHAX, TOMM22, PDCD7, TCF7L1, RNASEL, CSPG4, MUC5B, MTHFD1L, TOMM20, DTWD2, MPZ, SGPL1, GLA, GNAZ, KCNK5, ZP2, ZCCHC10, KLHL30, HRCT1, SAYSD1, CUTC, SPG11, HTT, DNPEP, SRC, ZBTB8B, GABBR2, IL1RAPL2, GCOM1, SAMD15, EIF3D, CRAT, EPHB1, IL17B, CHMP4C, COQ8A, GRM6, RGR, VXN, SLC60A1, KIFC3, TSPAN33, RFLNA, TSNARE1, SRF, SLC1A1, TMCC2, UMODL1, GLDN, TBC1D1, EPHX4, TMPRSS12, CHADL, ZNF821, FOLH1, SMAD6, ETFDH, RGS2, DPF2, CYP2D6, CARD14, IL20RA, AARD, SLC6A14, COL9A1, ELF5, ELL2, CERT1, CRISPLD1, MEGF10, CCDC14, GOLGA6L9, FAF2, CBY1, FAM111A, TLE2, NDUFB9, MORC2, ANKRD54, OCA2, RPUSD3, TMEM184C, UNC80, CADM1, PRMT2, SUN2, NMUR1, FRMD4B, CHPT1, THOC5, MR1, FAM181B, GUCY1A1, CHDH, ZNF454, TNIK, KRT2, COMMD10, KCNQ3, TUBA3D, LARP4, PLEKHD1, NCMAP, VGLL1, LEMD1, TG, NAT1, LGALSL, S100B, PCARE, SLC26A2, FOXRED2, SOX6, SGCE, HDHD5, LMO3, AKAP1, PRSS33, VIT, TCHH, FZD9, KRT9, GDPD5, NTRK3, SEMA3E, TSPOAP1, SRSF12, PITPNM2, TPBG, SNORC, AIF1L, SMYD1, C15orf61, VAX2, TBX19, TSPYL5, CYP4F12, RSU1, POLDIP3, ADRA2B, RLBP1, UGT2B11, TESMIN, EBAG9, UGDH, HSD11B1L, SIDT1, DDX51, STK38, SPOPL, DGCR2, EIF3L, TRPM6, NR2C2AP, DNAJB6, RBP7, ATF4, TBCC, SDK2, ACACA, FARP1, MLC1, CRYAB, TMEM167A, TRIM5, PREP, ART3, KLK10, SPINK5, TRIM29, CLCA2, KIAA1755, DYNC1I1, TMOD2, ZNF74, SUPT3H, APBA1, DCLK2, PKIB, MELTF, PDZRN3, RAB19, KRT18, CMTM5, UGCG, KLRG2, PEG10, ACTG2, EN1, FBXO36, GNG7, MAP9, PNMA8A, MAB21L3, STEAP2, MCC, NCAN, IRF2BP2, FOXC2, PEBP1, DGKD, CA6, MTSS2, PRKX, SLC16A9, IL12RB2, GGA1, ARHGEF9, ALK, LGR6, FKBP5, CYP39A1, PAPSS1, EXTL1, RUSC2, CEP95, SLC26A1, CNTNAP2, IRS2, TEX14, MFGE8, GDF5, PTPRZ1, CITED4, SEC16A, EDDM3B, TNFRSF10A, RYR3, TMPRSS5, MFAP3L, CDYL2, NGEF, SLC4A8, CABYR, GALNT10, RCCD1, COL19A1, WFDC1, TP53BP1, GCHFR, TFPI2, POMC, DHRS9, CIMAP3, GNRH1, PRG2, DUSP4, CBS, QRICH2, ROPN1, CTF1, ZNF76, GPM6B, RASGRP1, CHRM3, SETD7, RASL12, NUDT3, BIVM, HACD1, RASGEF1C, TFAP2C, EMILIN3, ABCA12, KRT78, TNPO1, RTKN, SOX8, MTMR12

Column: 41523_2022_425_MOESM1_ESM.xlsx-S11_Neural_crest_genesets-Table-S11_Neural_crest_genesets_used_in_this_study
Genes (307): KDR, STIL, DVL1, CFL1, RYK, TWIST1, WNT8A, LRRK2, ZNF804A, FZD9, FOXJ1, LRP6, OVOL2, RHOA, LHX2, NEDD4, PTK7, DVL2, GFAP, PTEN, LGI1, ARHGAP35, ATXN10, HAP1, LHX1, NAV2, CBFA2T2, PROX1, CTSZ, NODAL, NRP1, ALDH1A2, AVIL, EDNRB, S1PR1, DPYSL2, CTNNB1, ADCY1, IFT122, EDNRA, TCTN1, EPHB1, FOXG1, ARID1A, DCHS1, STAT3, SOX8, HES5, NKX2-2, TBC1D23, ROGDI, ACVR1, MAP1S, DAB2IP, SOX4, FGF19, SMARCE1, NIPBL, CHRNB1, APAF1, KCNJ11, MSX2, TCOF1, BTG2, PRKACB, SHH, FGFR1, ZNF335, GDNF, SEMA6A, TBX1, PLXNB2, CNTN4, NAV3, SHOX2, NRSN1, CLN5, GPM6A, CDK16, NRTN, MAPK3, BMP6, BMPR1A, GLI2, CLEC5A, BMP7, GDPD5, EPB41L5, TWF2, SFRP1, GATA2, FUZ, KDM1A, CHRNB2, DPF1, DPYSL3, RGS2, NUP133, RET, EML1, KIF20B, SNAPIN, SEMA3F, PHOX2A, SMARCD3, TGFB2, PACSIN1, MTHFD1, PPT1, APOE, SOX11, NLGN1, SEMA4F, SEMA3C, TGFB1, MYOC, PTK2B, SMARCA4, PTPRM, RAPGEF1, PAX7, TEAD2, NRG1, WNT3A, PSEN1, GSC, SPINT2, SOX17, KLK8, RIT2, DLL4, KLHL12, FGF8, WDR19, PTN, NOG, NTRK1, BMP4, MESP1, KDM2B, NUMBL, SFRP2, EP300, ZEB2, PHF10, GPM6B, PHACTR4, CDK5, UCN, VIM, HES1, CDK5RAP2, OPHN1, NES, IFT54, SUFU, CNTN1, CHRNA3, PTPRG, ACTL6A, ATP2B1, PDCD6, TBXT, FABP7, AKT1, RTN4RL2, SPOCK1, HAND2, SMARCC1, GLI1, GBX2, RPGRIP1L, CSNK2B, ALX1, NGF, SSBP3, INPP5J, DRAXIN, DLX5, GRHL2, BDNF, SEMA5A, LYN, SPINT1, PHOX2B, CHRNA4, NR2E1, PTCH1, GRIN2A, NTRK2, MAP2, SOX10, TULP3, NTF3, CAMSAP1, FZD1, SP7, KBTBD8, LEMD2, MEF2D, RELN, EPHA2, GRHL3, ABL1, CELSR1, SEMA3A, MAG, FAM20C, CRMP1, FBXL17, NOLC1, SIX3, BBS4, NDRG4, LHX3, PAX2, LAMA5, RAPGEF2, WNT1, ISL1, ADGRG1, SLC17A7, MTHFR, SIX4, SCARF1, HDAC4, SEMA4C, GATA3, VANGL2, PRKACA, ZFYVE27, CHRNA7, VCX3A, IFT172, STMN1, GLRB, SIX1, PLXNA2, TRIM71, PEF1, SLC17A8, GLI3, SMARCB1, PTPN11, EDN1, ADGRV1, HIF1A, DTNBP1, BMP5, LRP2, ROCK1, BGLAP, PAFAH1B3, MEF2C, WDR62, LEF1, LMO4, BMP2, INTU, C2CD3, RUNX2, CASP2, CDK5R1, TSC1, CNTNAP2, ASCL1, MDGA1, NBL1, SMO, SMARCA2, SNAI2, MKS1, STMN3, ATXN1, MED1, ILK, SMARCC2, NRP2, GABRA5, NF1, HTR2B, ENC1, PRPS1, NTRK3, STMN2, PRDM12, MYLIP, CXCR4, WNT5A, GDF7, ZC4H2, PHGDH, MEN1, CNTNAP1, SMARCD1, SEC24B, NEURL1, SOX9, L1CAM, JAG1, ERBB4, SEMA7A, FOLR1, MAPT, ADCYAP1, ACHE, MAPK1

Column: 41523_2022_425_MOESM1_ESM.xlsx-S11_Neural_crest_genesets-Unnamed_1
Genes (193): CRYZ, CDH7, NVL, RHOB, GK, COL9A3, TMEM128, POLB, PGD, ACSL6, PAICS, ZBTB18, ADAMTS1, TRABD, DCUN1D4, CPPED1, ADCY8, IQSEC3, ATP6AP1, OTUD6B, HELLS, AMIGO2, SRP19, SNAI2, TMX3, PRAG1, CENPU, ASIC1, GAPDH, NFIA, ASNS, RASL11B, PRMT3, LTK, BNIP3L, ITGB3, FABP3, BLMH, KLHL2, IL1RAP, OAT, GPR180, YAE1, ZBTB34, BAG1, MEGF9, UTP4, RPLP0, HIBADH, TFAP2B, PCOLCE2, CDH11, ZNG1A, EDNRB, MYEF2, CTNND1, ID2, SLIT1, NFS1, LSM7, ITGA4, TNKS2, AMD1, SPIRE1, TFAP2A, NR1D2, CHIC2, FBN2, APELA, ATP6V1C1, EIF1AY, EOGT, ANXA11, FYN, CHMP5, GNAI1, RNF7, DACT2, COTL1, OAZ3, SMPD3, WWOX, IPCEF1, ECRG4, PLXNA4, FRZB, SOX10, NOL6, PCSK1, FAAP24, CCN6, CMAS, GLMN, B4GALNT4, PPP1CB, TMEM106B, CRYM, RNF144A, C18orf32, CTH, FNDC1, GUCY1A1, TRMT44, LBH, CRELD2, GAL3ST1, MAP3K5, BFAR, ST13, INSIG1, TMEM123, PPM1B, RAB4A, CAPN5, DPP6, GXYLT1, NFYB, TSSC4, IGSF11, BLZF1, RAP2A, CPSF2, MATN4, ODAD2, NARS1, METAP2, USP28, ABCB9, MYLIP, ENC1, ALX1, CAB39L, NKAIN4, COL9A1, SLC35E3, CDCA7L, CCDC3, CCDC88A, RFTN2, LMO4, CBX3, ACAN, KCTD1, CMPK1, RCN2, MTPN, LTV1, OTOGL, PDE4D, DPM1, KCTD15, DENND2B, SERPINE2, GMFB, NCKIPSD, SOX8, STARD8, GASK1A, MCFD2, B3GAT1, ANKH, CADPS, FN3K, HNRNPH3, DNAH10, IDH3A, SAR1B, CFC1, STK39, CNBP, EBF1, TOLLIP, PAPSS1, LGALS3, ETNK1, UTP15, SLC7A11, PUM1, BCCIP, USP46, GRIN2A, RXRG, DISC1, GRB10, ECHDC2, GART, CLNS1A, CDC45, ANOS1, SUB1, YTHDC2, RTN4R, PACSIN1

Column: 41523_2022_425_MOESM1_ESM.xlsx-S11_Neural_crest_genesets-Unnamed_2
Genes (697): MYSM1, USP1, KANSL3, GCLC, PLXNA4, ZFYVE19, TFAP2A, GPAM, SMS, RANBP1, ITPKA, CREBL2, ARFIP1, PEPD, CARS2, SART3, GXYLT1, SETD7, SLC7A5, FNDC1, PRKACB, MICALL1, FAF1, TUT7, RNF114, ST13, SDC1, ARPC5, ARMC1, OAZ3, TMEM106B, PNPLA8, RPGRIP1L, ABCF2, DUSP4, LRPPRC, NCKIPSD, CCNF, STIM2, SLC35F2, CDH11, SPECC1, NRP2, ALG6, HYCC1, PRRC2B, ACAN, IDH3A, SNX6, TTC13, ACSL6, G2E3, SUB1, DDX1, NMRK1, DPP9, PRAG1, SH3PXD2A, OSBPL2, HTRA1, PRKAG2, SEPHS1, LAS1L, RBM17, POP1, UVSSA, ZNF512, MCF2, UHRF2, FABP3, PGD, CHAF1A, IGSF11, EOGT, RHOB, TRA2A, USP15, KDM3B, C18orf32, SOX8, TSSC4, NUDCD1, YTHDC1, CRELD2, SNRNP200, TM9SF3, NOM1, CTDP1, COTL1, GASK1A, LIFR, IREB2, RNF126, RAN, GFPT2, FBXO38, N4BP1, FAM169A, MIOS, PTPN12, SGO1, CENPI, ZFYVE16, PDE4D, NUFIP1, PDCD2L, CRY1, TMEM87A, CHIC2, NSMAF, CUL1, NR1D2, OLFM1, PKDCC, PPP1R7, BMP2K, TMCO1, PHB1, NKAIN4, SRSF11, LTN1, PDCD10, CTBP1, SLC12A7, TLK1, LIG1, LTV1, POLR1B, PIP4P2, KHDRBS3, TARBP1, USP7, GK, INTS4, WWP1, FAM149A, BNIP3L, SEH1L, SLIT1, CD2AP, WDR1, MTRF1L, ABRAXAS2, CRK, EIF5A2, NXN, ID2, COPS2, FAAP24, MEGF9, COL9A3, LHX9, LONRF1, VAC14, ALX1, ANKH, YWHAQ, RXRG, FOXN2, APELA, PPP2R2A, PUS7, ZBTB41, OSBPL9, WEE1, DUT, TMEM128, OAT, APPL1, CEP43, RNF144A, TFAP2B, PXDN, AMIGO2, NOL6, SAR1B, SPINT1, DDX18, ANOS1, ZFAND6, UNKL, RRN3, STK39, RTN4, DPY19L4, BFAR, GNAI1, IDI1, KIF2C, TYW3, GOLGA5, SGF29, LSM7, FBXW2, ATP6V1C1, CCDC141, MOSPD2, TPP2, CRNKL1, ASIC1, PRP4K, MYEF2, HAT1, RARS1, THUMPD1, RTEL1, RCOR1, GAPDH, MAPRE1, ASNS, IWS1, CSNK1D, MYLIP, PRKD3, ATP6AP1, ENC1, PDE8A, DNAH10, BCL7A, SSB, SECISBP2, NAT10, MCFD2, POT1, AP3S1, ROCK1, DISC1, ZNF622, RASA2, RASL11B, USP10, ADAM33, ITGB3, RBBP5, GLE1, ATE1, LGALS3, LMO4, DNAJC21, AP3B1, SUN1, COPS3, PPP1R2, CRYM, PAIP1, CLSTN1, NVL, ERCC3, OTUD6B, INTS15, NDST2, DIP2B, GTF3C1, ALDH9A1, RER1, MLXIP, HCCS, HMGCS1, ATP9B, AHCYL1, PISD, TMX3, PITPNB, CHSY1, CDCA7L, NAA16, SLC7A11, METAP2, PRKAR1A, NCOA4, TRABD, IQSEC3, SLC26A5, PSMD13, RTN4R, ETNK1, RANBP3, ZBTB18, NFYB, RPLP0, RBM25, DDI2, MAK16, ERI3, GRB10, PPP1CB, SLC35E3, GALNT2, STX7, LIN7C, ZNG1A, CLK4, COL11A1, SERBP1, GTF2H5, SLTM, URB2, CIRBP, SRSF5, TENT2, B4GALNT4, DACT2, PSMA2, ANKIB1, TRMT10A, PCNX1, CHD6, ADCY8, ALMS1, ETS1, CAT, ARHGAP31, PBRM1, CDC14B, DAB1, GCN1, CSNK1G1, ZDHHC20, KDELR3, MOSPD1, DNAJA4, LRP6, CPSF2, BAG1, COL9A1, XRCC5, NFXL1, THOC5, SEC24C, CUL2, SOX5, STARD8, BMPR1A, RPRD1A, FXR1, RBMXL1, CENPQ, RBM45, ODAD2, CRYZ, TFIP11, PALD1, PDLIM5, TMED5, NFKB1, GNAI3, CCP110, YBX1, ITGA4, CRAMP1, HELLS, MATN4, ARID1A, CMAS, OSBPL1A, ATG16L1, ABCB9, C1D, PACSIN1, PCSK1, IPCEF1, ANKRD31, CCN6, MYLK, PSPC1, FMR1, LIMA1, SHCBP1, TRA2B, HNRNPH3, CDV3, MOXD1, PCBP3, AKAP1, RRP1B, NFIA, DENND5A, PHB2, STT3B, CNBP, ARSK, POLN, GFPT1, TWSG1, PAXBP1, NR3C2, NDST3, PPM1B, SDAD1, UAP1L1, PFKFB3, ROGDI, MAP3K2, SCAF11, CELF1, CAST, MTHFD2, CPSF6, TUBGCP5, VPS50, TRAM1, KCTD15, LAMB4, ACADSB, MTBP, KCTD10, PWP2, RBM26, ECRG4, MAP3K5, CHEK2, ARHGAP11A, CDH7, YAE1, TMEM123, PAPSS1, RABGAP1, MASTL, EBF1, PDIA4, RIOK3, WDR70, DDX20, BLMH, USP28, THOC2, TMEM65, SDCBP, CBX3, MOSMO, ATF2, DCUN1D4, RASA3, MARCHF5, PAX3, DICER1, ZBTB34, WTAP, HECTD1, SLC67A2, PTCD3, SCP2, EDNRB, NFS1, EXOC1, TRMT44, BAG3, TSPAN14, ATP2C1, ADAMTS1, EIF4A3, GRIN2A, EIF2S2, MRC2, WDR7, FYN, LAMC1, CDC45, ANKRD27, SNIP1, BORA, ETF1, WIPF1, ARFGAP1, RAB30, SPIRE1, GPR180, WWOX, CMPK1, CTNND1, SCYL2, SMPD3, NUP58, SFXN1, TENT4B, MTREX, PHF14, GART, HSPH1, DPP8, IARS1, CAB39L, AP4E1, RNF7, SETX, PARL, MAP3K4, PLK2, LBH, CNOT6, LSG1, HSPA14, NPM3, E2F6, CCAR1, EFCAB7, DENND2B, SRI, GAN, WDR47, ESF1, CCDC88A, FUBP1, CHMP5, DPM1, ASXL1, NRDC, ARHGEF18, LRRC28, CHCHD3, COL27A1, PIK3C2B, PUM1, SLC25A16, MTPN, LSAMP, GMFB, NAT9, BRD1, CADPS, FECH, HCFC2, RABGAP1L, INSIG1, CYRIB, MCM10, COX11, PIP5K1C, ZRANB2, GLMN, FBXL4, SH3PXD2B, ROBO2, ATP11A, CAPN5, CTPS1, WDR33, LTO1, USP31, MAPK1, RNF4, PI4K2B, MTMR10, TAB1, URI1, SMC3, VBP1, RAP2A, ZC3H13, LTK, RAP2C, CLNS1A, DPP6, HMGB1, ZMYM2, BCCIP, SOAT1, AQR, ZNF106, SUFU, WDR43, E4F1, GNL3, CUL5, SRP19, PCGF3, WDR5B, CTH, USP46, GAL3ST1, RCN2, RNF168, YTHDC2, MIB1, NADK, B3GAT1, STYX, FEM1B, ERCC6, TNKS2, VPS13A, MAT2B, LNPEP, COG5, POLB, SUDS3, MKRN2, DAGLA, KDM7A, DNAJC13, MYO10, FOXRED2, CPPED1, RFTN2, IFT38, WDR11, RAB4A, CFC1, ECHDC2, ASF1A, AIFM1, FIP1L1, ANKRD46, DDX54, NAE1, FBN2, PIK3CA, SKIC3, MYO6, OTOGL, FASTKD2, HIBADH, DPY19L1, IDE, PREX1, UACA, SERPINE2, TAF5L, FREM2, HID1, FRZB, BTBD9, MTMR8, ZDHHC21, ANXA11, SLC38A2, NUDT7, RDX, CENPU, XRN1, KLHL2, ISY1-RAB43, KCTD1, NF2, AFG3L2, GDI2, NOP2, NADK2, CCDC3, MAP2K5, BLZF1, ARFGEF2, WSB1, LNPK, RIF1, FN3K, ZC3H7A, DIP2A, SYNCRIP, ZBTB8A, ABTB1, SUGP2, GUCY1A1, UBXN7, AMD1, HACE1, VPS35L, IL1RAP, GPM6B, AHCTF1, OLFML2A, UTP4, NUB1, KLHL28, SLC35F5, PCOLCE2, RNF6, SMC5, LIMCH1, TGFB3, BUB1, PAICS, EIF1AY, TOLLIP, UTP15, NUBP1, MYO19, SFPQ, HNRNPM, MARK1, REEP2, CRCP, PPP3CB, SNAI2, EIF4G1, UPF2, STAG2, ACSL1, SPO11, GOLM2, MTA3, PRMT3, SOX10, NARS1, OPA1, LIN28A, SMC2
